Source: Rummagene, which extracts columns of genes from supplementary tables. Genes are given as human symbols even where the study used another organism, and not in the table's order.

Genes (117): RPL28, MRPL52, RPL13A, MRPL9, RPL7L1, MRPL32, RPL14, MRPL51, RPL31, RPL37A, MRPL54, MRPL35, RPL37, MRPL33, RPL23, RPL22L1, MRPL16, RPL6, MRPL48, RPL15, RPL10A, RPLP0, RPL36A-HNRNPH2, MRPL20, MRPL41, MRPL47, RPL18A, RPL23A, RPL13, MRPL42, PRND, RPL34, LACTB, MRPL24, MRPL2, RPL36AL, MRPL57, MRPL14, RPL21, TSPO2, RPL7A, RPL26L1, RPL10, RPL38, WIPF1, RPL32, RPL26, ATN1, RPL30, NRROS, RPL35, RPL5, MRPL45, RPL12, MRPL19, MRPL44, MRPL18, RPL36, RPL7, RSL24D1, RPL41, GRAP2, RPL22, RPL19, RPL35A, MRPL28, RPL17-C18orf32, RPLP2, MRPL21, RPL3, MRPL10, RPL17, MRPL17, MRPL50, MRPL13, MRPL43, TNKS, MRPL23, MRPL3, RPL36A, MRPL22, MRPL37, RPL29, UBA52, RPL39, RPL8, HNRNPL, MRPL34, MRPL36, MRPL12, RPL10L, RPL4, RPL9, RPL27, HNRNPLL, RPL18, MRPL27, PGLYRP2, MRPL11, MRPL39, MRPL40, MRPL15, MRPL49, MRPL30, RPL11, MRPL4, RPL39L, MRPL1, RPL27A, MRPL55, RPL24, MRPL46, RPL3L, PARP4, MRPL38, MRPL53, RPLP1
Column: 41598_2018_20936_MOESM2_ESM.xlsx-Figure2_RPL-Name
Caption: Dataset 1

Genes (98): RPS5, RPS4Y1, RPS10, RSPH9, MRPS10, PRPSAP2, RPS29, MRPS22, PRPS1L1, RPS12, RPS28, RPS6KA1, RPS6KA6, ASXL3, PRPS2, MRPS28, FAU, MRPS11, RPS27A, MRPS7, RPS19BP1, MRPS16, PGLYRP1, RPS3, DYNC2I1, RPS4X, RPS23, CXCL16, DAP3, MRPS30, RPS14, RPS11, RPS3A, RPS6KA3, MRPS33, MRPS2, PRPSAP1, MRPS5, RPS15A, RPS25, LIN9, URGCP-MRPS24, MRPS18A, RPS4Y2, MRPS23, RPS6KA5, RPS27, RPS15, MRPS12, MRPS9, MRPS27, TRPS1, RPS10-NUDT3, RPSA, EXT1, MRPS34, DYNC2H1, MRPS24, RPS6KL1, MRPS18C, MRPS31, RPS6KA2, PRPS1, RPS27L, RPS6KB1, MRPS14, MRPL42, RPS9, AASDH, MRPS6, RPS6KA4, MRPS15, RPS24, MRPS21, IMP3, RPS19, MRPS17, RPS16, RPS21, RPS18, MRPS26, NEK1, MRPS25, RPS6, RPS6KB2, RPS26, MSMB, RPS6KC1, RBM10, RPS17, MRPS18B, RPS13, MRPS35, KGD4, RPS8, RPS20, RPS2, RPS7
Column: 41598_2018_20936_MOESM2_ESM.xlsx-Figure2_RPS-Name
Caption: Dataset 1

Genes (7): MT-ND6, MT-ND1, MT-ND2, MT-ND3, MT-ND4L, MT-ND4, MT-ND5
Column: 41598_2018_20936_MOESM2_ESM.xlsx-Figure2_MT-RNA-Name; 41598_2018_20936_MOESM2_ESM.xlsx-Figure2_MT-RNA-gene_synonym
Caption: Dataset 1

Genes (62): DYNC2I1, KHSRP, SRP9, CSRP1, UCN2, MED14, SEZ6, DYNC2H1, ETV2, POLR2K, SRSF2, NSRP1, POLR2G, SRPK1, ARL6IP4, SRPX, POGLUT1, SSRP1, PET117, CSRP3, ESRP1, SRP54, KPNA1, SRSF9, POLR2A, FSTL3, SMG5, SRPRA, KPNA4, CLASRP, HSPB1, NEK1, KPNA3, SRPRB, SEZ6L2, SRSF6, SRPK2, SRSF10, SRSF5, ESRP2, JSRP1, KAT14, KPNA2, CXCL16, SRP19, CSRP2, SRP14, SREK1IP1, SRP72, SRSF8, SRSF4, SRPX2, POLR2C, KPNA5, POLR2D, RSRP1, SRSF3, RPE65, SRSF1, POLR2E, SRP68, SRPK3
Column: 41598_2018_20936_MOESM2_ESM.xlsx-Figure2_SRP-Name
Caption: Dataset 1

Paper: PMC5803193
